Paper: PMC8063112
Gene lists read by software from the paper's tables and supplementary files (Rummagene). Names were converted to human gene symbols, whatever the organism studied; row order is not kept.

Column: table13.xlsx-Table_S13-Unnamed_1
Caption: Click here for additional data file
Genes (46): ACADVL ALDH5A1 BLTP3A COX5B CREB1 DLD ECI1 ENTREP2 GFM1 GSTP1 IER5L KCNJ11 LYPLAL1 MAPK3 MIX23 MRPL13 MRPL49 MRPS16 MRPS18C NDUFA10 NDUFA5 NDUFA7 NDUFV1 NFU1 NLRX1 NME2 NMRK1 NUCB2 NUDT6 PAPSS1 PHB1 PIN4 PMPCA POLG2 PRDX4 PRDX5 QRSL1 RAB32 RAB5C RAB7A RPUSD2 SSBP1 THEM4 TMBIM6 TRABD TYMP

Column: table2.xlsx-Table_S2-Unnamed_1
Caption: Click here for additional data file
Genes (1970): AACS AADAT AARD AARS2 AASS ABAT ABCA13 ABCA8 ABCA9 ABCB10 ABCB6 ABCB7 ABCB8 ABCB9 ABCC12 ABCD1 ABCD2 ABCD3 ABCE1 ABCF2 ABCG2 ABHD10 ABHD11 ABHD16A ABHD17A ABHD17B ABHD17C ACAA1 ACAA2 ACACA ACACB ACAD10 ACAD11 ACAD8 ACAD9 ACADL ACADM ACADS ACADSB ACADVL ACAT1 ACAT2 ACBD3 ACCS ACLY ACO1 ACO2 ACOD1 ACOT1 ACOT12 ACOT13 ACOT2 ACOT4 ACOT7 ACOT8 ACOT9 ACOX1 ACOX3 ACP6 ACSBG1 ACSBG2 ACSF2 ACSF3 ACSL1 ACSL3 ACSL4 ACSL5 ACSL6 ACSM1 ACSM2A ACSM2B ACSM3 ACSM4 ACSM5 ACSM6 ACSS1 ACSS2 ACSS3 ACTB ACTN1 ACYP1 ACYP2 ADCK1 ADCK2 ADCK5 ADCY10 ADGB ADGRL2 ADH1A ADH1B ADH1C ADH4 ADH5 ADH6 ADH7 ADHFE1 ADO ADPRS AFG1L AFG2A AFG3L2 AGK AGMAT AGPAT4 AGPAT5 AGR2 AGXT AGXT2 AHCYL1 AIFM1 AIFM2 AIFM3 AK2 AK3 AK4 AK9 AKAP1 AKAP10 AKR1B1 AKR1B10 AKR1B15 AKR1C1 AKR1C2 AKR1C3 AKR1C4 AKR1D1 AKR7A2 AKT1 ALAD ALAS1 ALAS2 ALDH18A1 ALDH1B1 ALDH1L1 ALDH1L2 ALDH2 ALDH3A2 ALDH4A1 ALDH5A1 ALDH6A1 ALDH7A1 ALDH9A1 ALG5 ALKBH1 ALKBH3 ALKBH7 AMACR AMBRA1 AMPD2 AMT ANGEL2 ANKRD44 ANKRD61 ANPEP ANTKMT ANXA1 ANXA10 ANXA2 ANXA6 AOX1 AP2B1 AP2M1 APAF1 APEX1 APEX2 APOO APOOL APTX ARF5 ARG1 ARG2 ARGLU1 ARL2 ARL2BP ARL8B ARMC1 ARMC10 ARMCX1 ARMCX2 ARMCX3 ARMS2 ASAH1 ASAH2 ASB9 ASPDH ASPNAT ASS1 ATAD1 ATAD3A ATAD3B ATCAY ATG14 ATG2B ATG4D ATIC ATP10D ATP12A ATP13A1 ATP23 ATP4A ATP4B ATP5F1A ATP5F1B ATP5F1C ATP5F1D ATP5F1E ATP5IF1 ATP5MC1 ATP5MC2 ATP5MC3 ATP5ME ATP5MF ATP5MF-PTCD1 ATP5MG ATP5MGL ATP5MJ ATP5MK ATP5PB ATP5PD ATP5PF ATP5PO ATP6AP1 ATP6V0A1 ATP6V0A2 ATP6V0A4 ATP6V0B ATP6V0C ATP6V0D1 ATP6V0D2 ATP6V0E1 ATP6V0E2 ATP6V1A ATP6V1B1 ATP6V1B2 ATP6V1C1 ATP6V1C2 ATP6V1D ATP6V1E1 ATP6V1E2 ATP6V1F ATP6V1G1 ATP6V1G2 ATP6V1G3 ATP6V1H ATP7B ATPAF1 ATPAF2 ATPSCKMT ATRNL1 ATXN2 AUH AURKAIP1 BAD BAG2 BAG5 BAIAP3 BAK1 BAX BBC3 BBOX1 BCAT1 BCAT2 BCKDHA BCKDHB BCKDK BCL2 BCL2L1 BCL2L13 BCL2L2 BCLAF3 BCO2 BCS1L BDH1 BDH2 BID BLID BLOC1S1 BLOC1S2 BLTP2 BLTP3A BLTP3B BLVRA BLVRB BNIP1 BNIP3 BNIP3L BOLA1 BOLA3 BPHL BPNT1 BRI3BP BRINP3 BSG BST1 C14orf119 C15orf40 C15orf61 C15orf62 C19orf12 C1QBP C2orf69 C5orf63 C6orf136 C8orf82 CA5A CA5B CAD CALR CALU CANT1 CANX CAPN10 CAPRIN2 CARD19 CARS2 CASP8 CAT CBR3 CBR4 CCDC127 CCDC182 CCDC191 CCDC51 CCDC90B CCS CCT6A CCT7 CD38 CDA CDC25C CDIPT CDK1 CDK5RAP1 CEBPZOS CEL CEND1 CEP89 CERK CFAP91 CHAC1 CHAC2 CHCHD1 CHCHD10 CHCHD2 CHCHD3 CHCHD4 CHCHD5 CHCHD6 CHCHD7 CHDH CHPT1 CIBAR1 CIMAP2 CISD1 CISD2 CISD3 CKMT1A CKMT1B CKMT2 CLIC1 CLIC4 CLIC5 CLPB CLPP CLPX CLTC CLUH CLYBL CMC1 CMC2 CMC4 CMPK1 CMPK2 CNKSR3 CNP CNPY2 COA1 COA3 COA4 COA5 COA6 COA7 COA8 COASY COMT COMTD1 COQ10A COQ10B COQ2 COQ3 COQ4 COQ5 COQ6 COQ7 COQ8A COQ8B COQ9 COX10 COX11 COX14 COX15 COX16 COX17 COX18 COX19 COX20 COX4I1 COX4I2 COX5A COX5B COX6A1 COX6A2 COX6B1 COX6B2 COX6C COX7A1 COX7A2 COX7A2L COX7B COX7B2 COX7C COX8A COX8C COXFA4 COXFA4L2 COXFA4L3 CP CPOX CPS1 CPT1A CPT1B CPT1C CPT2 CRACDL CRAT CREB1 CRLS1 CROT CRY1 CRYAB CRYZ CS CSE1L CSKMT CTPS1 CTPS2 CTU1 CTU2 CUEDC1 CUL2 CUTA CYB5A CYB5B CYB5R1 CYB5R2 CYB5R3 CYBC1 CYC1 CYCS CYP11A1 CYP11B1 CYP11B2 CYP17A1 CYP19A1 CYP1A1 CYP1A2 CYP1B1 CYP21A2 CYP24A1 CYP27A1 CYP27B1 CYP2E1 CYP2R1 CYP3A4 CYP3A5 CYP3A7 CYP3A7-CYP3A51P CYP4A11 CYP4A22 CYP51A1 CYP7A1 CYP7B1 D2HGDH DACT2 DAOA DAP3 DARS2 DBI DBT DCAF5 DCAKD DCK DCTD DCTPP1 DCXR DDAH1 DDIT4 DDOST DDT DDX28 DDX3X DECR1 DELE1 DENND2D DEPP1 DEPTOR DGLUCY DGUOK DHCR24 DHCR7 DHFR2 DHODH DHRS1 DHRS11 DHRS2 DHRS3 DHRS4 DHRS7 DHRS7B DHRSX DHTKD1 DHX30 DHX32 DIABLO DISC1 DLAT DLD DLST DMAC1 DMAC2 DMAC2L DMGDH DMPK DNA2 DNAAF9 DNAJA1 DNAJA3 DNAJC11 DNAJC15 DNAJC19 DNAJC28 DNAJC30 DNAJC4 DNAJC5 DNLZ DNM1L DNM3 DNMT1 DNMT3A DOCK8 DOK4 DOK6 DPYD DPYS DPYSL4 DTNB DTYMK DUS2 DUSP18 DUSP21 DUSP26 DUT EARS2 EBP ECH1 ECHDC1 ECHDC2 ECHDC3 ECHS1 ECI1 ECI2 ECSIT EEF1B2 EEF1G EEF2 EEFSEC EFHD1 EHHADH EIF4EBP2 ELAC2 ELOVL1 ELOVL2 ELOVL3 ELOVL4 ELOVL5 ELOVL6 ELOVL7 EMC2 EMC8 ENDOG ENO1 ENOSF1 ENPP1 ENPP3 ENTPD1 ENTPD3 ENTPD4 ENTPD5 ENTPD6 ENTPD8 ENTREP2 EPDR1 EPHX2 EPRS1 ERAL1 ERCC6L2 ESR2 ESYT1 ETF1 ETFA ETFB ETFBKMT ETFDH ETFRF1 ETHE1 EVI5L EXD2 EXOG FAAH FABP1 FADS1 FADS2 FAHD1 FAHD2A FAHD2B FAM162A FAM171B FAM185A FAM194C FAM222A FANCG FARS2 FASN FASTK FASTKD1 FASTKD2 FASTKD3 FASTKD4 FASTKD5 FBXL12 FBXL4 FBXO17 FDFT1 FDPS FDX1 FDX2 FDXR FECH FEN1 FGFR1OP2 FH FHIT FHL1 FIS1 FKBP10 FKBP11 FKBP1A FKBP2 FKBP4 FKBP8 FLAD1 FLVCR1 FMC1 FOXRED1 FPGS FSIP2 FTH1 FTL FTMT FUNDC1 FUNDC2 FXN G0S2 G6PD GADD45GIP1 GALK2 GANAB GAPDH GATB GATC GATD3 GATM GCAT GCDH GCLC GCLM GCSH GDAP1 GDAP1L1 GDPD1 GFER GFM1 GFM2 GGCT GGCX GGPS1 GGT1 GGT5 GGT6 GGT7 GHITM GJA1 GK GK2 GLDC GLO1 GLOD4 GLOD5 GLRX2 GLRX5 GLS GLS2 GLUD1 GLUD2 GLUL GLYAT GLYCTK GM2A GMFB GMPPB GMPR GNB1 GNG5 GOLPH3 GOT2 GPAM GPAT2 GPD1 GPD2 GPI GPT2 GPX1 GPX2 GPX3 GPX4 GPX5 GPX6 GPX7 GPX8 GRAMD4 GRHPR GRPEL1 GRPEL2 GRSF1 GSE1 GSR GSS GSTA1 GSTA2 GSTA3 GSTA4 GSTA5 GSTK1 GSTM1 GSTM2 GSTM3 GSTM4 GSTM5 GSTO1 GSTO2 GSTP1 GSTT1 GSTT2 GSTT2B GSTZ1 GTPBP10 GTPBP3 GTPBP6 GTPBP8 GUF1 GUK1 GUSB HACD1 HACD2 HACD3 HACD4 HACL2 HADH HADHA HADHB HAGH HAO2 HARS2 HAX1 HCCS HDDC2 HDHD3 HDHD5 HEATR1 HEATR6 HEBP1 HELZ2 HEMK1 HEPH HIBADH HIBCH HIGD1A HIGD2A HINT1 HINT2 HINT3 HK1 HK2 HK3 HKDC1 HMBS HMGCL HMGCLL1 HMGCS1 HMGCS2 HMOX1 HMOX2 HNRNPK HOGA1 HPD HPDL HPGDS HRK HSCB HSD11B1 HSD11B2 HSD17B1 HSD17B10 HSD17B12 HSD17B2 HSD17B3 HSD17B4 HSD17B6 HSD17B7 HSD17B8 HSD3B1 HSD3B2 HSDL1 HSDL2 HSP90AA1 HSP90AB1 HSP90B1 HSPA1A HSPA5 HSPA8 HSPA9 HSPB1 HSPB7 HSPD1 HSPE1 HTATIP2 HTD2 HTRA2 HYOU1 IARS2 IBA57 ICA1L IDE IDH1 IDH2 IDH3A IDH3B IDH3G IDI1 IDNK IER5L IFI27 IFI6 IFIT3 IL4I1 IMMP1L IMMP2L IMMT IMPA2 ISCA1 ISCA2 ISCU ISOC2 ITGA3 IVD KARS1 KCNJ1 KCNJ11 KCNMA1 KGD4 KIAA0930 KIAA1191 KIAA2013 KIF1B KLHDC9 KLHL29 KLK6 KMO KRT5 KYAT1 KYAT3 L2HGDH LACTB LACTB2 LAMC1 LAMTOR3 LAP3 LARS2 LDHA LDHAL6A LDHAL6B LDHB LDHC LDHD LETM1 LETM2 LETMD1 LHPP LIAS LIG3 LIPA LIPT1 LIPT2 LMAN1 LONP1 LONP2 LRPPRC LRRC10 LRRC24 LRRC28 LRRC59 LRRK1 LRRK2 LRTOMT LSS LYPLA1 LYPLAL1 LYRM1 LYRM2 LYRM4 LYRM7 LYRM9 LYSMD2 M1AP MACROD1 MAIP1 MALSU1 MAOA MAOB MAPK1 MAPK11 MAPK12 MAPK3 MARCHF5 MARS2 MAVS MCAT MCCC1 MCCC2 MCCD1 MCEE MCL1 MCRIP2 MCU MCUB MCUR1 MDH1 MDH2 ME1 ME2 ME3 MECR METAP1D METTL15 METTL17 METTL5 METTL8 METTL9 MFF MFN1 MFN2 MGARP MGME1 MGST1 MGST2 MGST3 MICOS10 MICOS13 MICU1 MICU2 MICU3 MIEF1 MIEF2 MIGA1 MIGA2 MIMS1 MIMS2 MIPEP MISO1 MIX23 MLEC MLH1 MLX MLXIP MLYCD MMAA MMAB MMACHC MMADHC MMUT MOBP MOCS1 MOGS MORN1 MPC1 MPC1L MPC2 MPG MPST MPV17 MPV17L MPV17L2 MRM1 MRM2 MRM3 MRPL1 MRPL10 MRPL11 MRPL12 MRPL13 MRPL14 MRPL15 MRPL16 MRPL17 MRPL18 MRPL19 MRPL2 MRPL20 MRPL21 MRPL22 MRPL23 MRPL24 MRPL27 MRPL28 MRPL3 MRPL30 MRPL32 MRPL33 MRPL34 MRPL35 MRPL36 MRPL37 MRPL38 MRPL39 MRPL4 MRPL40 MRPL41 MRPL42 MRPL43 MRPL44 MRPL45 MRPL46 MRPL47 MRPL48 MRPL49 MRPL50 MRPL51 MRPL52 MRPL53 MRPL54 MRPL55 MRPL57 MRPL58 MRPL9 MRPS10 MRPS11 MRPS12 MRPS14 MRPS15 MRPS16 MRPS17 MRPS18A MRPS18B MRPS18C MRPS2 MRPS21 MRPS22 MRPS23 MRPS24 MRPS25 MRPS26 MRPS27 MRPS28 MRPS30 MRPS31 MRPS33 MRPS34 MRPS35 MRPS5 MRPS6 MRPS7 MRPS9 MRRF MRS2 MSMO1 MSRA MSRB2 MSRB3 MSTO1 MT-ATP6 MT-ATP8 MT-CO1 MT-CO2 MT-CO3 MT-CYB MT-ND1 MT-ND2 MT-ND3 MT-ND4 MT-ND4L MT-ND5 MT-ND6 MTARC1 MTARC2 MTCH1 MTCH2 MTCP1 MTERF1 MTERF2 MTERF3 MTERF4 MTFMT MTFP1 MTFR1 MTFR1L MTFR2 MTG1 MTG2 MTHFD1 MTHFD1L MTHFD2 MTHFD2L MTHFS MTIF2 MTIF3 MTO1 MTPAP MTRES1 MTRF1 MTRF1L MTRFR MTX1 MTX2 MTX3 MUL1 MUTYH MYCBP MYG1 MYH10 MYH9 MYL10 MYL6 MYO19 MYOM2 NADK NADK2 NADSYN1 NAF1 NAGS NAMPT NAPG NAPRT NARS2 NAT8 NAV2 NAXD NAXE NBR1 NCEH1 NCOA4 NDUFA1 NDUFA10 NDUFA11 NDUFA12 NDUFA13 NDUFA2 NDUFA3 NDUFA5 NDUFA6 NDUFA7 NDUFA8 NDUFA9 NDUFAB1 NDUFAF1 NDUFAF2 NDUFAF3 NDUFAF4 NDUFAF5 NDUFAF6 NDUFAF7 NDUFAF8 NDUFB1 NDUFB10 NDUFB11 NDUFB2 NDUFB3 NDUFB4 NDUFB5 NDUFB6 NDUFB7 NDUFB8 NDUFB9 NDUFC1 NDUFC2 NDUFC2-KCTD14 NDUFS1 NDUFS2 NDUFS3 NDUFS4 NDUFS5 NDUFS6 NDUFS7 NDUFS8 NDUFV1 NDUFV2 NDUFV3 NEU4 NFS1 NFU1 NGB NGRN NIF3L1 NIPSNAP1 NIPSNAP2 NIPSNAP3A NIPSNAP3B NIT1 NIT2 NKTR NLN NLRX1 NME1 NME1-NME2 NME2 NME3 NME4 NME6 NME7 NMNAT1 NMNAT2 NMNAT3 NMRK1 NMRK2 NNMT NNT NOA1 NOL3 NOL7 NOMO1 NOX4 NQO1 NR3C1 NRDC NRF1 NSDHL NSUN3 NSUN4 NT5C NT5C1B NT5C2 NT5C3B NT5DC2 NT5DC3 NT5M NTHL1 NUBPL NUCB2 NUDT12 NUDT13 NUDT19 NUDT2 NUDT5 NUDT6 NUDT8 NUDT9 OAS1 OAT OBSCN OCIAD1 OCIAD2 ODC1 OGDH OGDHL OGG1 OGT OLAH OMA1 OPA1 OPA3 OPLAH OSBPL1A OSGEPL1 OTC OTULIN OTX2 OXA1L OXCT1 OXCT2 OXLD1 OXNAD1 OXR1 OXSM P2RY1 P2RY12 P4HA1 P4HB PABPC5 PACS2 PACSIN2 PAICS PAIP2B PAK5 PAM16 PANK2 PAPSS1 PAPSS2 PARK7 PARL PARP1 PARS2 PAX2 PC PCBD2 PCCA PCCB PCK1 PCK2 PCMT1 PDE12 PDE2A PDF PDHA1 PDHA2 PDHB PDHX PDIA3 PDK1 PDK2 PDK3 PDK4 PDP1 PDP2 PDPR PDSS1 PDSS2 PET100 PET117 PEX11B PGAM5 PGAP4 PGD PGK1 PGRMC2 PGS1 PHB1 PHB2 PHKA1 PHYH PHYHIPL PHYKPL PI4KA PICK1 PIF1 PIN4 PINK1 PISD PITRM1 PJVK PKLR PKM PLD6 PLGRKT PLIN5 PLPBP PMAIP1 PML PMPCA PMPCB PNKD PNKP PNP PNPLA4 PNPLA8 PNPO PNPT1 POLDIP2 POLG POLG2 POLRMT POR PPA1 PPA2 PPARG PPARGC1A PPIB PPIF PPM1K PPOX PPP1CC PPP1R12B PPP1R14A PPP1R15A PPP1R27 PPT1 PPT2 PPTC7 PPWD1 PRDX1 PRDX2 PRDX3 PRDX4 PRDX5 PRDX6 PRELID1 PRELID2 PRELID3A PRELID3B PREPL PRIMPOL PRKACA PRKCA PRKCE PRODH PRODH2 PRORP PRR5L PRSS35 PRUNE2 PRXL2A PSAP PSEN1 PSMA6 PSMB3 PSTK PTCD1 PTCD2 PTCD3 PTCHD4 PTGES2 PTGR3 PTPA PTPMT1 PTPN11 PTPN4 PTRH1 PTRH2 PTS PUS1 PUS10 PUSL1 PXMP2 PXMP4 PYCARD PYCR1 PYCR2 PYROXD2 PYURF QDPR QPRT QRSL1 QSOX2 QTRT1 QTRT2 RAB10 RAB11B RAB11FIP5 RAB1B RAB21 RAB24 RAB32 RAB35 RAB3A RAB3D RAB40AL RAB5C RAB5IF RAB7A RACK1 RAD51 RAD51C RAI14 RALA RANBP6 RAP1B RARS1 RARS2 RBFA RCC1L RCN2 RDH11 RDH13 RDH14 RECQL4 REM1 REXO2 RFK RHOA RHOT1 RHOT2 RICTOR RIDA RIMS3 RIPK3 RMDN1 RMDN3 RMND1 RNASEH1 RNASEL RNF144B RNF185 ROMO1 RPIA RPL10 RPL10A RPL13 RPL18 RPL18A RPL23 RPL3 RPL30 RPL31 RPL32 RPL34 RPL35A RPL36 RPL4 RPL5 RPL6 RPL7 RPL8 RPLP0 RPLP2 RPN1 RPN2 RPS10 RPS13 RPS14 RPS15A RPS16 RPS17 RPS18 RPS19 RPS3 RPS6KA6 RPS6KB1 RPS8 RPS9 RPUSD2 RPUSD3 RPUSD4 RRBP1 RRM1 RRM2 RRM2B RSAD1 RTKN RTN4IP1 RUNDC3B RUVBL2 SACM1L SAMM50 SAR1A SAR1B SARDH SARM1 SARS2 SAT2 SC5D SCARB2 SCCPDH SCO1 SCO2 SCP2 SDHA SDHAF1 SDHAF2 SDHAF3 SDHAF4 SDHB SDHC SDHD SDR39U1 SDS SDSL SECISBP2 SELENOO SEPTIN4 SERAC1 SERHL2 SETD9 SFXN1 SFXN2 SFXN3 SFXN4 SFXN5 SH3BP5 SH3GLB1 SHC1 SHMT1 SHMT2 SIAH3 SIRT3 SIRT4 SIRT5 SLC11A2 SLC16A1 SLC16A11 SLC16A7 SLC22A4 SLC25A1 SLC25A10 SLC25A11 SLC25A12 SLC25A13 SLC25A14 SLC25A15 SLC25A16 SLC25A17 SLC25A18 SLC25A19 SLC25A2 SLC25A20 SLC25A21 SLC25A22 SLC25A23 SLC25A24 SLC25A25 SLC25A26 SLC25A27 SLC25A28 SLC25A29 SLC25A3 SLC25A30 SLC25A31 SLC25A32 SLC25A33 SLC25A34 SLC25A35 SLC25A36 SLC25A37 SLC25A38 SLC25A39 SLC25A4 SLC25A40 SLC25A41 SLC25A42 SLC25A43 SLC25A44 SLC25A45 SLC25A46 SLC25A47 SLC25A48 SLC25A5 SLC25A51 SLC25A52 SLC25A53 SLC25A6 SLC27A1 SLC27A2 SLC27A3 SLC30A6 SLC30A9 SLC35B3 SLC35E1 SLC35F6 SLC37A4 SLC44A1 SLC44A5 SLC7A1 SLC8A3 SLC8B1 SLC9A6 SLC9B2 SLIRP SLIT3 SMCP SMDT1 SMIM12 SMIM20 SMIM8 SMS SMURF1 SMYD5 SNAP29 SNCA SND1 SNPH SOAT1 SOAT2 SOD1 SOD2 SPART SPATA18 SPATA19 SPATA20 SPATA2L SPCS2 SPG7 SPHKAP SPNS1 SPR SPRYD4 SPSB3 SPTLC2 SQLE SQOR SRBD1 SRC SRD5A1 SRD5A2 SRD5A3 SRM SRPRB SSBP1 SSR4 STAR STARD13 STARD7 STAT3 STOM STOML1 STOML2 STS STX17 STXBP1 SUCLA2 SUCLG1 SUCLG2 SUGCT SULT1E1 SULT2B1 SUOX SUPV3L1 SURF1 SYBU SYNJ2BP TACO1 TAF3 TAL2 TAMM41 TANC2 TANGO2 TARS1 TARS2 TAT TBC1D15 TBC1D32 TBC1D9 TBC1D9B TCAIM TCHP TCIRG1 TDRD7 TDRKH TECR TEFM TERT TEX47 TFAM TFB1M TFB2M TFRC THAP3 THEM4 THEM5 THG1L THNSL1 TIMCC TIMM10 TIMM10B TIMM13 TIMM17A TIMM17B TIMM21 TIMM22 TIMM23 TIMM23B TIMM29 TIMM44 TIMM50 TIMM8A TIMM8B TIMM9 TIMMDC1 TK1 TK2 TKT TM7SF2 TM9SF4 TMBIM4 TMBIM6 TMED10 TMED9 TMEM11 TMEM126A TMEM126B TMEM141 TMEM143 TMEM144 TMEM14C TMEM160 TMEM177 TMEM186 TMEM205 TMEM223 TMEM242 TMEM256 TMEM263 TMEM65 TMEM69 TMEM70 TMLHE TMTC1 TMTC3 TMX1 TMX2 TOMM20 TOMM20L TOMM22 TOMM34 TOMM40 TOMM40L TOMM5 TOMM6 TOMM7 TOMM70 TOP1MT TOP3A TP53AIP1 TPI1 TPP1 TRABD TRAF6 TRAP1 TRIAP1 TRIM42 TRIT1 TRMT1 TRMT10C TRMT11 TRMT2B TRMT5 TRMT61B TRMU TRNT1 TRPC4AP TRUB2 TSFM TSPO TSPOAP1 TST TSTD1 TSTD3P TTC19 TTC24 TTC32 TUBA1A TUBB TUBB3 TUFM TUSC2 TUSC3 TWNK TXN2 TXNDC12 TXNRD1 TXNRD2 TYMP TYMS TYSND1 UBA1 UBE2H UBE2N UBE3B UBIAD1 UBL4B UCK1 UCK2 UCKL1 UCP1 UCP2 UCP3 UGT1A1 UGT1A10 UGT1A3 UGT1A4 UGT1A5 UGT1A6 UGT1A7 UGT1A8 UGT1A9 UGT2A1 UGT2A2 UGT2A3 UGT2B10 UGT2B11 UGT2B15 UGT2B17 UGT2B28 UGT2B4 UGT2B7 UMPS UNG UPB1 UPP1 UPP2 UPRT UQCC1 UQCC2 UQCC3 UQCC4 UQCC5 UQCR10 UQCR11 UQCRB UQCRC1 UQCRC2 UQCRFS1 UQCRH UQCRHL UQCRQ UROD UROS USP30 USP34 USP42 USP54 USP9Y UVRAG VAMP1 VAPB VARS1 VARS2 VAT1 VDAC1 VDAC2 VDAC3 VIM VKORC1 VKORC1L1 VPS13A VPS13D VPS4B VRK2 VWA8 WARS2 WASF1 WDR31 WDR81 WSB1 WSCD1 WSCD2 XAF1 XPNPEP3 XRCC3 YARS2 YBEY YIF1B YJEFN3 YME1L1 YRDC YWHAE YWHAH YWHAQ YWHAZ YY1 ZBED8 ZDHHC8 ZNG1B ZZEF1

Column: table12.xlsx-Table_S12-Unnamed_1
Caption: Click here for additional data file
Genes (798): AARS2 AASS ABCB10 ABCB6 ABCE1 ABCG2 ABHD10 ACAA1 ACACB ACAD10 ACAD9 ACADSB ACADVL ACAT1 ACLY ACO1 ACO2 ACOT13 ACOT9 ACOX1 ACP6 ACSF2 ACSL1 ACSL3 ACSL4 ACSS1 ACSS2 ACSS3 ACYP2 ADCK1 ADCK5 ADPRS AFG1L AFG3L2 AGK AIFM1 AIFM3 AK2 AKR1B1 ALAS1 ALAS2 ALDH1L1 ALDH1L2 ALDH5A1 ALDH6A1 ALDH7A1 AMACR AMPD2 ANTKMT ANXA1 ANXA2 ANXA6 AOX1 AP2B1 APAF1 APEX1 ARF5 ARG2 ARL8B ARMC10 ARMCX2 ARMCX3 ASAH1 ATG4D ATIC ATP23 ATP5F1A ATP5F1B ATP5F1C ATP5F1D ATP5F1E ATP5IF1 ATP5MC1 ATP5MC2 ATP5MC3 ATP5ME ATP5MF ATP5MG ATP5MJ ATP5PD ATP5PF ATP5PO ATP6AP1 ATP6V0A2 ATP6V0B ATP6V0C ATP6V0D1 ATP6V1A ATP6V1B2 ATP6V1C1 ATP6V1D ATP6V1E1 ATP6V1E2 ATP6V1G1 ATP6V1H ATPAF2 AUH BAG5 BCKDHB BCL2L13 BCO2 BDH2 BID BLTP2 BLTP3A BLTP3B BLVRA BNIP1 BNIP3 BNIP3L BPHL BRI3BP BSG BST1 C1QBP C5orf63 CAD CAPRIN2 CARS2 CCDC127 CCDC51 CCDC90B CCT6A CCT7 CD38 CDA CDK1 CDK5RAP1 CERK CHCHD2 CHCHD3 CHCHD4 CHCHD7 CHPT1 CISD1 CISD3 CLPP CLYBL CMC2 CMPK2 CNP CNPY2 COA3 COA6 COA8 COMT COMTD1 COQ10B COQ2 COQ3 COQ5 COQ7 COQ8A COQ9 COX10 COX14 COX16 COX18 COX20 COX4I1 COX5A COX5B COX6A1 COX6B1 COX7A2L CPT1A CREB1 CRLS1 CRYZ CSE1L CTPS1 CUL2 CUTA CYB5A CYC1 CYCS DBI DCTD DCTPP1 DDIT4 DDT DDX28 DDX3X DECR1 DHCR24 DHRS11 DHRS3 DHX30 DHX32 DLAT DLD DMAC2L DNAJC19 DNAJC5 DNMT1 DNMT3A DPYD DTNB DTYMK DUS2 DUT ECHDC2 ECHS1 ECI1 ECSIT EEF1B2 EEF1G EIF4EBP2 ELAC2 ELOVL7 EMC8 ENO1 ENTPD1 ENTPD3 ENTPD5 ENTREP2 EPRS1 ESYT1 EXOG FAHD2A FAM162A FAM185A FANCG FASN FASTK FASTKD1 FASTKD2 FASTKD3 FASTKD4 FBXL12 FBXL4 FDX1 FDX2 FEN1 FH FLAD1 FPGS FTH1 FTL FTMT FXN G0S2 G6PD GADD45GIP1 GAPDH GCDH GCLM GDAP1L1 GDPD1 GFM1 GFM2 GGCX GGT1 GGT7 GHITM GLRX2 GLRX5 GLUL GLYCTK GMFB GMPR GNB1 GNG5 GOLPH3 GOT2 GPT2 GPX1 GPX6 GRHPR GRPEL2 GRSF1 GSS GSTA4 GSTK1 GSTM4 GSTP1 GUF1 GUK1 GUSB HACL2 HADH HAGH HARS2 HCCS HDDC2 HDHD3 HEATR1 HEATR6 HEMK1 HIBADH HIGD1A HINT1 HINT2 HK3 HMOX1 HMOX2 HSCB HSD11B1 HSD17B4 HSD17B8 HSP90AB1 HSPA1A HSPA9 HSPD1 HTRA2 IARS2 ICA1L IDH2 IDH3A IDH3B IDH3G IDI1 IDNK IER5L IFI27 IMMP1L IMMP2L IMMT IMPA2 ISCA1 IVD KARS1 KCNJ11 KIAA0930 KIAA2013 KIF1B KMO KYAT3 L2HGDH LACTB2 LAMTOR3 LDHA LETM2 LIAS LIPT2 LRPPRC LRRC28 LRRK1 LYPLAL1 LYRM1 LYRM4 LYRM7 MALSU1 MAOB MAPK3 MARCHF5 MAVS MCCC1 MCCC2 MCEE MCL1 MCU MCUB MDH1 ME1 METTL17 METTL5 METTL9 MGME1 MGST1 MGST3 MICOS13 MICU2 MIMS2 MIPEP MISO1 MIX23 MLH1 MLX MLXIP MLYCD MMAB MMACHC MMADHC MMUT MPC1 MPG MPST MPV17 MPV17L MRPL11 MRPL12 MRPL13 MRPL14 MRPL15 MRPL16 MRPL17 MRPL18 MRPL19 MRPL2 MRPL21 MRPL22 MRPL23 MRPL24 MRPL27 MRPL28 MRPL32 MRPL36 MRPL37 MRPL39 MRPL4 MRPL40 MRPL42 MRPL43 MRPL47 MRPL49 MRPL51 MRPL52 MRPL55 MRPL58 MRPL9 MRPS10 MRPS11 MRPS14 MRPS16 MRPS18A MRPS18C MRPS21 MRPS22 MRPS23 MRPS24 MRPS26 MRPS28 MRPS30 MRPS31 MRPS34 MRPS35 MRPS5 MRPS6 MRPS7 MRPS9 MRRF MSRA MSTO1 MT-ND6 MTCP1 MTERF2 MTERF3 MTERF4 MTFMT MTFR2 MTG1 MTHFD1 MTHFD1L MTHFD2 MTHFS MTIF2 MTO1 MTRES1 MTRF1 MTRFR MUL1 MUTYH MYG1 NADK NADK2 NAPG NAPRT NAXD NAXE NBR1 NDUFA1 NDUFA10 NDUFA12 NDUFA13 NDUFA2 NDUFA3 NDUFA5 NDUFA6 NDUFA7 NDUFAB1 NDUFAF3 NDUFAF5 NDUFAF6 NDUFAF7 NDUFB10 NDUFB11 NDUFB2 NDUFB4 NDUFB5 NDUFB7 NDUFB8 NDUFC1 NDUFC2 NDUFS1 NDUFS3 NDUFS4 NDUFS6 NDUFS7 NDUFS8 NDUFV1 NDUFV2 NDUFV3 NFU1 NGRN NIF3L1 NIT2 NLRX1 NME1 NME2 NMRK1 NNT NOA1 NOL7 NQO1 NSDHL NSUN3 NT5C2 NT5C3B NT5DC2 NTHL1 NUDT2 NUDT5 NUDT6 NUDT8 OCIAD1 OPLAH OXA1L OXCT1 OXLD1 OXNAD1 OXSM P4HA1 PACS2 PACSIN2 PAICS PANK2 PAPSS1 PAPSS2 PARK7 PARL PARP1 PARS2 PCCA PCCB PCK2 PCMT1 PDHA1 PDK1 PDK3 PET100 PGD PGK1 PGS1 PHB1 PHB2 PHKA1 PHYH PHYKPL PI4KA PIN4 PINK1 PISD PITRM1 PLGRKT PLPBP PMAIP1 PMPCA PMPCB POLG POLG2 POR PPA1 PPA2 PPARG PPIB PPIF PPM1K PPOX PRDX1 PRDX2 PRDX4 PRDX5 PRDX6 PRELID1 PRIMPOL PRKCA PRXL2A PSEN1 PSTK PTCD3 PTGES2 PTPMT1 PTPN4 PTRH2 PTS PUS1 PYCR2 QDPR QPRT QRSL1 RAB10 RAB1B RAB21 RAB24 RAB32 RAB3D RAB5C RAB7A RALA RAP1B RARS1 RARS2 RBFA RDH11 RMDN1 RMDN3 RNASEH1 RNASEL RNF144B ROMO1 RPIA RPL10A RPL13 RPL18 RPL18A RPL23 RPL3 RPL30 RPL32 RPL34 RPL4 RPL5 RPL6 RPL7 RPL8 RPLP2 RPS10 RPS13 RPS14 RPS15A RPS16 RPS17 RPS18 RPS19 RPS3 RPS8 RPS9 RPUSD2 RPUSD3 RPUSD4 RRBP1 RRM1 RRM2 RSAD1 RTKN RTN4IP1 RUNDC3B RUVBL2 SAMM50 SAR1B SAT2 SCARB2 SCCPDH SCO1 SCO2 SCP2 SDHA SDHAF2 SDHAF3 SDHB SDR39U1 SFXN3 SFXN4 SHC1 SHMT2 SIRT5 SLC16A7 SLC25A1 SLC25A11 SLC25A12 SLC25A14 SLC25A19 SLC25A24 SLC25A26 SLC25A28 SLC25A29 SLC25A33 SLC25A34 SLC25A38 SLC25A39 SLC25A4 SLC25A5 SLC8B1 SLC9B2 SMDT1 SMIM20 SMIM8 SNAP29 SOAT1 SOD1 SOD2 SPG7 SPNS1 SPSB3 SPTLC2 SQOR SRD5A3 SRM SSBP1 SSR4 STARD13 STARD7 STAT3 STOM STOML2 STX17 SUCLA2 SUCLG2 SULT2B1 SUPV3L1 SURF1 TARS2 TBC1D15 TBC1D9 TCAIM TCIRG1 TECR THEM4 TIMM10 TIMM10B TIMM13 TIMM17A TIMM21 TIMM22 TIMM23 TIMM44 TIMM50 TIMM9 TK1 TKT TM9SF4 TMBIM4 TMBIM6 TMED10 TMEM126A TMEM126B TMEM160 TMEM205 TMEM223 TMEM242 TMEM263 TMEM69 TMEM70 TMLHE TOMM20 TOMM34 TOMM40 TOMM7 TOMM70 TRABD TRAP1 TRIM42 TRIT1 TRMT10C TRMT11 TRMT61B TRNT1 TSPO TSTD1 TSTD3P TTC32 TUBA1A TUBB3 TUFM TXN2 TXNRD1 TXNRD2 TYMP TYMS UBA1 UBE2H UBE3B UCKL1 UMPS UPP1 UPRT UQCC3 UQCRC1 UQCRFS1 VAMP1 VARS2 VAT1 VDAC2 VDAC3 VIM VKORC1 VKORC1L1 VPS13A VPS13D VRK2 VWA8 WDR81 WSB1 XAF1 YME1L1 YWHAE YWHAZ

Column: table11.xlsx-Table_S11-Unnamed_3
Caption: Click here for additional data file
Genes (680): ABCF1 ABCF3 ABCG2 ABHD4 ACAT2 ACP5 ACSL3 ACSS2 ACTR1B ACTR3B ACYP2 ADAT2 ADCK2 ADD3 ADPRS ADRM1 AFF3 AIM2 AKAP9 AKR1B1 ALDH6A1 ALG13 ALG2 AMD1 ANKMY2 ANKRD13C ANKRD2 ANKRD26 ANKRD40 ANKRD46 AOX1 APBB1IP APEX1 API5 ARF5 ARFIP2 ARHGEF19 ARHGEF7 ARL2 ARL3 ARMC10 ARSK ASAP2 ASB3 ASS1 ATF4 ATF5 ATG4C ATIC ATP5MJ ATRIP ATXN7L3 AVEN BAG2 BANK1 BATF BAZ1B BBC3 BCL2A1 BCL7C BDP1 BID BIRC3 BLMH BLNK BLOC1S5 BLTP3A BTAF1 BUD23 C11orf58 C1orf198 C2CD5 CA5B CAMTA1 CBX1 CCDC102A CCDC125 CCDC50 CCDC66 CCDC69 CCNE1 CCSAP CCT4 CCT7 CD151 CD180 CD19 CD22 CD36 CD40 CD79A CD79B CD83 CDC16 CDK2AP1 CDKAL1 CENPK CEP57L1 CEP63 CFB CFDP1 CGAS CHCHD4 CHD1L CHD6 CHKB CHML CIAO1 CIBAR1 CKAP2L CLEC14A CLMN CLNK CMC2 CMTM3 CMTR2 CNDP2 CNN3 CNOT6L CNTFR CNTRL COA8 COG6 COIL COL11A2 COMMD3 COMMD8 COPS3 COPS6 COQ10A COQ5 COQ7 COX4I1 CPAP CRACR2B CROT CTC1 CUEDC2 CXXC5 CYB561A3 CYB5B CYP4V2 CYTH3 DARS1 DCTD DDHD1 DDR1 DDRGK1 DDX23 DDX27 DDX28 DDX39B DENR DEPDC5 DESI1 DHFR DHX32 DHX37 DICER1 DIPK1A DLGAP4 DNAH12 DNAJC8 DNASE2 DOCK9 DONSON DRG1 DSN1 DST DTNB DUS1L DUS4L DUSP12 DYRK2 DZIP1 EBF1 ECPAS EEF1B2 EI24 EIF2B1 EIF2B4 EIF2S2 EIF3M EIF4A1 EIF4A3 EIF4E2 ELAVL1 ELP5 EME1 EPM2AIP1 EPRS1 ERCC8 ERG28 ERGIC2 ESF1 ETFA ETFDH ETNK1 EXOSC7 EXT2 FABP5 FAM149A FAM161A FAM20B FAM43A FBXL17 FCMR FCRL1 FCRL3 FCRL5 FCRLA FGD2 FGGY FIBP FKBP14 FLT3LG FN3K FN3KRP FSAF1 FTSJ1 FTSJ3 FUT8 GBGT1 GCFC2 GCLC GEMIN6 GGA2 GLT8D1 GNPTG GNS GON4L GOT1 GPATCH11 GPKOW GPN3 GPR157 GPR180 GRK5 GRPEL2 GTF2H2 H2AZ1 HACL2 HAUS1 HAUS4 HDIP1 HEATR3 HLA-DMA HLA-DOB HLCS HMGN4 HNRNPA1 HNRNPD HNRNPM HPRT1 HS2ST1 HS3ST1 HSF2 HSPA4 HTATIP2 HTATSF1 HTRA2 HVCN1 HYI ICE2 ICMT IDH3B IDNK IFT22 IFT27 IFT80 IFT88 IKZF3 IL2RG INIP INPP5B INPP5F INTS8 ITGAE ITK ITM2A ITPKA JAGN1 JAK3 JMJD8 KANSL1L KCTD1 KDM1A KHDRBS1 KLHL11 KLRF1 KNSTRN KRIT1 LAP3 LAPTM5 LIN52 LMO2 LPXN LRCH1 LRIG3 LRRC14 LRRC58 LRRC75B LSM6 LZIC M6PR MAK16 MAN1B1 MAN2A2 MAP7D3 MAPDA MAPRE2 MBD4 MBIP MBTPS1 MCUR1 MDN1 MEF2B MEF2C METAP1 METTL23 MGME1 MIMS2 MIOS MIPEP MKRN2 MNT MORN2 MPDU1 MRM2 MRPL1 MRPL23 MRPL43 MRPL45 MS4A1 MT-CYB MT-ND4L MT-ND6 MTA2 MTCH1 MTCP1 MTF2 MTG1 MTHFD1L MTNAP1 MUS81 MYC MYO1C NAA15 NAT9 NCOA1 NDUFC1 NDUFS3 NEK3 NELFB NEMF NGRN NIF3L1 NIFK NKAPD1 NLRP1 NOB1 NOC3L NOL11 NOL9 NOLC1 NOM1 NQO1 NSMCE4A NTAQ1 NUCB1 NUDT18 NUDT8 NUGGC NUP160 NUP214 NUP35 NUP54 NUP93 NUTF2 OCEL1 OCIAD2 ODAD1 OLA1 OSGEP PA2G4 PAAF1 PABIR1 PACC1 PANK2 PARK7 PARP1 PARP15 PARP6 PARS2 PDCD2 PDCD5 PDCL3 PDE3A PDHB PDHX PDK2 PEBP1 PEX13 PFDN1 PHB2 PI4K2B PIGN PIGY PIK3C3 PIM2 PLAC8 PLEKHG1 PLPP3 PLTP PMPCB PNPT1 PNRC2 POGLUT1 POLR1C POLR2D POLR3A POLR3B POMGNT1 POU2F2 PPDPF PPIB PPIH PPM1G PPM1K PPP1R12C PPP2R5E PRDM4 PRDX1 PRKAR2B PRKCI PRKD3 PRKDC PRMT2 PRMT3 PRMT5 PRORP PRPF4 PRPF8 PRPSAP2 PRRC1 PRSS33 PSMA4 PSMB1 PTAR1 PTCD3 PTPN2 PUS3 PYGM R3HDM2 RAB28 RAB38 RAB39A RAB6B RAD17 RAD23A RAE1 RALA RALGPS2 RANBP1 RANGRF RAVER2 RBCK1 RBL1 RBL2 RBM3 RBM8A RBX1 RCC2 REXO4 RFC1 RFX5 RIC1 RIC8A RINT1 RND1 RNF8 RNFT1 RPA1 RPF1 RPL10 RPL22L1 RPN1 RPS3 RPS6KA5 RRAGB RRAS2 RSL24D1 RWDD2A SAT2 SAV1 SAYSD1 SCAF8 SCAPER SCOC SCP2 SDHB SEC63 SEH1L SEL1L3 SEPSECS SERPINB9 SERPINI1 SESN1 SETDB2 SFMBT2 SFXN3 SGPP1 SGTB SH3BGRL3 SINHCAF SIVA1 SKAP1 SLAMF6 SLBP SLC12A4 SLC17A9 SLC25A19 SLC25A30 SLC25A38 SLC26A3 SLC2A4RG SLC39A10 SLC51B SLC9A7 SLFN5 SLIRP SMAD3 SMARCE1 SNAP47 SNRPD1 SNRPG SNX25 SNX5 SPATS2L SPCS3 SPEF2 SPICE1 SPR SRFBP1 SRP72 SSRP1 ST13 ST3GAL6 ST6GAL1 ST7 STARD13 STYX SUCLA2 SUGP2 SWAP70 TADA1 TAF1D TAF5L TANGO6 TASP1 TATDN2 TBC1D31 TBCB TBK1 TBX21 TCEAL9 TCERG1 TCTN1 TDP2 TEX30 TFB2M TGFB2 TGFBR2 THAP2 THOC3 THUMPD1 THUMPD2 TICAM2 TIMCC TIMMDC1 TIPRL TLR3 TMEM106A TMEM242 TMEM248 TMEM69 TMEM94 TMEM97 TMX1 TNFAIP3 TNFSF10 TNNI3 TNNT1 TOP2B TOP3A TOX3 TP53BP2 TPCN1 TPRKB TRANK1 TRAPPC4 TRIM13 TRIM34 TRIM44 TRMT112 TRMT13 TRMT61B TRNT1 TSC2 TSPAN3 TSPAN4 TSR1 TSR2 TTC1 TTC31 TTC5 TUBD1 TXLNG TXNDC12 UBA2 UBE2N UBL3 UCHL5 UPF3A USF2 USP25 USP28 UTP23 UXS1 VCPKMT VPS13A VSIG10 WDR12 WDR6 WDR76 WDR77 WDR83 XIRP1 ZBTB10 ZBTB32 ZBTB5 ZC2HC1A ZC3H15 ZCCHC7 ZCCHC9 ZDHHC17 ZDHHC21 ZFP14 ZFP3 ZFP69 ZFP91 ZKSCAN4 ZMYM4 ZNF133 ZNF227 ZNF23 ZNF239 ZNF250 ZNF26 ZNF260 ZNF268 ZNF292 ZNF300 ZNF318 ZNF34 ZNF404 ZNF425 ZNF426 ZNF445 ZNF461 ZNF551 ZNF608 ZNF622 ZNF76 ZNF831 ZPR1 ZSCAN21 ZSCAN31 ZSWIM1 ZSWIM7

Column: table14.xlsx-Table_S14-Unnamed_1
Caption: Click here for additional data file
Genes (90): ACSF2 ACYP2 ADPRS ALDH7A1 ARMCX3 ATP5F1A ATP5F1C ATP5MC1 ATP5MC2 ATP5MC3 ATP5MG BAG5 BID BNIP1 C1QBP CCT7 CDK5RAP1 CHCHD3 COA6 COX4I1 COX7A2L CYCS DCTD DHX32 DNMT3A ECSIT ENTPD3 EPRS1 FAM185A FASTKD2 HAGH HEATR1 KYAT3 LRPPRC LYPLAL1 MICOS13 MIPEP MLH1 MPV17L MRPL12 MRPL18 MRPL28 MRPL49 MRPL58 MRPS14 MRPS16 MTHFD1 MTHFS NAXE NDUFA10 NDUFA6 NDUFB10 NDUFB5 NDUFC2 NDUFS1 NDUFS3 NME2 NTHL1 P4HA1 PDHA1 PHB1 PHYH PIN4 PPA2 RPL18A RPL32 RPS10 RPS3 RPUSD2 RPUSD4 RUVBL2 SDHB SDR39U1 SFXN4 SHMT2 SLC25A1 SLC25A26 SLC25A4 SPNS1 TECR TIMM10 TIMM13 TIMM17A TIMM22 TIMM9 TMEM126B TUFM TXN2 UMPS UQCRFS1
